Paper: PMC2751803
Gene lists read by software from the paper's tables and supplementary files (Rummagene). Names were converted to human gene symbols, whatever the organism studied; row order is not kept.

Column: mv-v15-1951.nxml--Gene
Caption: were of the expected sizes. Specific primers used in this study are listed in **Table 1**  Primers used for real-time PCRVEGFMMP2MMP9SDF1TNF-αPEDFRPL5
Genes (6): MMP2 RPL5 CXCL12 VEGFA MMP9 SERPINF1
